Paper: PMC7022975
Gene lists read by software from the paper's tables and supplementary files (Rummagene). Names were converted to human gene symbols, whatever the organism studied; row order is not kept.

Column: sports-08-00007.nxml--Protein_Symbol
Caption: **Table 4**  Proteins in the sarcoplasmic fraction demonstrating a potential aging effectOU < other groups (p < 0.05)KRT9FHL1KRT2DUSP3ANXA2GSNACYP2UCHL1OU > other groups (p < 0.05)ACO2FABP3MDH1HADHAACADVLHADHCKBETFAETFBACOT1COQ9ES1 homologHSPA9CYCSGPTALDH2CTSDALDH5A1AIFM1NIPSNAP2FABP4L2HGDHIMPA1NDUFB6DCXRNDUFB11LRPPRCDGLUCYDCN
Genes (36): KRT9, NIPSNAP2, ETFA, DUSP3, DCN, FHL1, CYCS, FABP4, ANXA2, ALDH2, ACADVL, ACO2, NDUFB11, LRPPRC, NDUFB6, GSN, COQ9, ACOT1, KRT2, HSPA9, ALDH5A1, ACYP2, CKB, CTSD, L2HGDH, FABP3, UCHL1, DCXR, DGLUCY, ETFB, GPT, MDH1, HADHA, HADH, AIFM1, IMPA1
